Gene lists read by software from the paper's tables and supplementary files (Rummagene). Names were converted to human gene symbols, whatever the organism studied; row order is not kept.

Genes (15): BMP1, COL1A1, COL1A2, CRTAP, FKBP10, IFITM5, P3H1, P4HB, PLOD2, PLS3, SEC24D, SERPINF1, SERPINH1, TMEM38B, WNT1
Column: 198_2025_7423_MOESM1_ESM.docx-0-Gene

Paper: PMC12064585
